Source: Rummagene, which extracts columns of genes from supplementary tables. Genes are given as human symbols even where the study used another organism, and not in the table's order.

Genes (81): ABL1 FGFR1 MAP2K2 SRC PRKDC DAPK3 AURKA TGFBR2 PAK2 CDK5 STK16 IGF1R MAP4K4 JAK3 MAP4K2 WEE1 PIK3CD GSK3A LIG1 MAP4K5 AKT2 RPS6KA3 SYK DDR1 PRKX PKMYT1 POLD2 IGFBP4 POLD3 PDGFRB FGFR4 INSR EPHB2 PRKCA IRAK1 MAP3K5 POLD1 RET PHKA2 MST1R MAP2K1 SLK BRAF ERBB2 FLT4 SRPK1 FRK DDR2 EGFR RPS6KA1 FGFR3 MUC1 TOP2A MASTL NF1 MAPK3 FGFR2 PIK3CA PIK3CB LYN AKT1 MLKL MTOR MET EPHB3 KIT TEK CDK4 MAP2K3 TRIM28 EPHA2 CDK6 AURKB RPS6KA5 TYK2 JAK1 TAOK2 YES1 AXL FYN NEK9
Column: mct-23-0564_table_s1_suppst1.xlsx-KIPA-SureQuant-MS_EXPT_ID

Genes (6): TNFRSF12A HCFC1R1 CLDN9 PKMYT1 THOC6 PAQR4
Column: mct-23-0564_table_s2_suppst2.xlsx-E2_gene_expression_Chr_16-Unnamed_3

Paper: PMC11443213
